Gene lists read by software from the paper's tables and supplementary files (Rummagene). Names were converted to human gene symbols, whatever the organism studied; row order is not kept.

Genes (8): ATP5PF F10 F2 F3 F5 F7 F8 F9
Column: main.nxml--Farm
Caption: the 21 CTX-M–producing E. coli isolates among the 51 cefotaxime-resistant isolates are shown in **Table 2**  Molecular characteristics of the 21 CTX-M–producing E. coli isolated from the broiler parent stock in KoreaEFTF5F1F4F7F8F9F2F6F10F3

Paper: PMC7858018
